Gene lists read by software from the paper's tables and supplementary files (Rummagene). Names were converted to human gene symbols, whatever the organism studied; row order is not kept.

Genes (36): CDK10, CDK12, CDK13, CDK14, CDK19, CDK2, CDK3, CDK4, CDK6, CDK7, CDK8, CDK9, CDKL1, CDKL5, CLK3, DYRK1A, DYRK1B, DYRK2, DYRK3, HASPIN, HIPK2, HIPK3, HIPK4, MAK, MAPK1, MAPK15, MAPK3, MAPK7, MOK, MTOR, NLK, SRPK1, SRPK2, SRPK3, STK16, UHMK1
Column: mmc1.pdf-3-Human_Kinase_Name

Paper: PMC13594722
